Paper: PMC8590246
Gene lists read by software from the paper's tables and supplementary files (Rummagene). Names were converted to human gene symbols, whatever the organism studied; row order is not kept.

Column: 40246_2021_367_MOESM5_ESM.xlsx-All-DEGs-Stats-42-Gene
Caption: reads were aligned to the human reference genome (hg38) using HISAT [34] with Bowtie2 [3**5**]  Additional file 5. All DEGs Stats 42 Genes
Genes (39): RAPGEF3 PIGR ARHGAP44 FAM3C FCRL2 COL4A3 CELSR1 CNTNAP1 GPM6A DMD PAX5 RALGPS2 PEG10 NPIPB5 FCRL1 GNG8 TCF4 CLEC17A CYP4F2 IGF2R ZNF888 FCRL5 CLNK OSBPL10 TEAD2 COBLL1 FCRLA FMOD APOD ABCA6 PHYHD1 POU2AF1 NIBAN3 KLHL14 PCDH9 RASGRF1 ADAM29 CD200 CNTNAP2

Column: 40246_2021_Article_367.nxml--Gene_names
Caption: races (Fig. 7C). When ADM was only located within White Americans. We commonly found DDX**4**  List of heart failure (HF) and other CVD genes linked to ICD codesENSG00000117394ENSG00000138685ENSG00000196924ENSG00000206172ENSG00000121742ENSG00000174437ENSG00000102245ENSG00000118972ENSG00000120156ENSG00000006128ENSG00000183258ENSG00000168040ENSG00000111674ENSG00000174106ENSG00000174059ENSG00000196689ENSG00000174842ENSG00000198125ENSG00000123415ENSG00000162493ENSG00000122786ENSG00000232593ENSG00000176261ENSG00000232810ENSG00000136244ENSG00000159640ENSG00000087245ENSG00000164867ENSG00000135744ENSG00000078401ENSG00000143839ENSG00000092054ENSG00000144891ENSG00000175206ENSG00000169252ENSG00000151623ENSG00000196549ENSG00000132693ENSG00000197616ENSG00000130427ENSG00000101439ENSG00000151617ENSG00000167580ENSG00000134571ENSG00000113889ENSG00000035403ENSG00000228630ENSG00000240498ENSG00000148677ENSG00000148926ENSG00000116748ENSG00000198523ENSG00000131981ENSG00000120937ENSG00000043591ENSG00000049247ENSG00000011405ENSG00000163273ENSG00000145244ENSG00000169418ENSG00000281560ENSG00000243197ENSG00000173641ENSG00000240045
Genes (23): LEMD3 MB CALD1 FGF2 ENO2 DDX41 CD34 PDPN FADD KANTR FLNA GJB6 TRPV1 ATP2A2 SMUG1 HBA1 TAC1 TEK SLC2A1 GLMN FGF23 CD40LG TSLIG1

Column: 40246_2021_Article_367.nxml--Ensembl_Ids
Genes (60): CD34 EDN1 CST3 ENO2 FGF2 AMPD1 EDNRA ATP2A2 CALD1 KNG1 REN DDX41 TRPV1 SLC2A1 CORIN FADD FGF23 SMUG1 NPPB PDPN NPPA MYH6 AGTR1 TSLIG1 ACE MMP2 LEMD3 MB CRP ADRB1 NOS3 AGT MME LGALS3 IL6 ANKRD1 VCL PIK3C2A AQP2 NPR1 MYH7 EPO TAC1 FLNA STRIT1 TNF CD40LG GJB6 ADRB2 UTS2 PLN NPPC TEK MYBPC3 HBA1 KANTR HSPB7 GLMN ADM NR3C2

Column: 40246_2021_Article_367.nxml--Genes
Genes (59): TAC1 NPPC MB SLC2A1 ANKRD1 AQP2 ADRB1 EPO MME CST3 CORIN IL6 NPR1 NR3C2 AGTR1 TSLIG1 CALD1 NPPA MMP2 TEK AMPD1 REN ATP2A2 FLNA PIK3C2A TRPV1 HBA1 ADRB2 DDX41 KANTR GLMN CD34 ADM PLN MYBPC3 CRP CD40LG ENO2 TNF EDNRA LGALS3 SMUG1 MYH7 MYH6 PDPN EDN1 ACE NPPB LEMD3 GJB6 UTS2 FADD NOS3 KNG1 AGT VCL HSPB7 FGF2 FGF23
